Paper: PMC8955100
Gene lists read by software from the paper's tables and supplementary files (Rummagene). Names were converted to human gene symbols, whatever the organism studied; row order is not kept.

Column: viruses-14-00581.nxml--IC; viruses-14-00581.nxml--IC_Marker
Caption: markers showed regulatory trends similar to those of PD-1 (data in regular type in **Table 1**)  Expression profile of immune checkpoint markers on T cells from HIV/SIV-infected individualsCD4+ T CellsPD-1TIGITCTLA-4LAG-3Tim-3CD1602B4BTLAVISTA
Genes (7): BTLA, CD160, CD4, CTLA4, HAVCR2, TIGIT, VSIR
